Gene lists read by software from the paper's tables and supplementary files (Rummagene). Names were converted to human gene symbols, whatever the organism studied; row order is not kept.

Genes (7): MLH1 MLH3 MSH2 MSH3 MSH4 MSH6 MUTYH
Column: v1.xml-Table_I-Gene; v1.xml-Table_II-Gene

Paper: PMC5278884
